Paper: PMC12903365 (part 3 of 3)
Source: Rummagene, which extracts columns of genes from supplementary tables. Genes are given as human symbols even where the study used another organism, and not in the table's order.

Column: mmc7.xlsx-senChol_DEG_in_mCRC_Normal_live-gene
Genes (872): GXYLT2, CYP2C19, PIK3R1, EVA1A, VSTM2L, FHOD3, CCDC141, PLEKHA6, ANGPTL1, ARHGEF28, ADTRP, EEIG2, MT-CO1, EGR1, CRIM1, VAT1L, FTH1, MAP4K4, RPLP1, DOT1L, PTPN11, DOCK10, CTNND1, DOK5, TCEA3, IL18, UPB1, PLD1, ERRFI1, BARD1, ITPR2, NHSL1, SLC28A1, NRG1, TMC5, KCNJ3, DOCK4, SEMA6D, IL32, SCGB3A1, LPA, DLGAP4, UBE2E2, RPS21, FLNA, VMP1, CTNND2, PLG, NFKBIA, ENAH, LAMC1, TMEM132A, ALDOB, CRACD, ARNT2, RPL29, MUC5B, AKAP7, HIVEP1, DAAM1, EEF1A1, DAPK2, DEPDC1B, NPNT, PRSS12, GPAM, CP, PSME4, C4BPA, ABLIM3, MT-ATP6, IQGAP2, CXCL6, IGF1R, SLC22A23, CYP2C18, GPHN, TPM4, EPHA6, APOA1, SEMA3E, HSPB8, SLCO4C1, PDE3B, CLIC5, RPL23, MAGI1, CHRNA7, KRT80, CHST9, NR3C2, HOMER2, NCOA7, TCN1, TP63, CAPN8, TSHZ2, RELB, CTNNA1, PAH, CSGALNACT1, RPS18, VCL, ACSS3, SOCS2, COX4I1, LRRFIP2, GRAMD1C, AGR3, PSD3, RPL3, AADAC, RCAN1, RPS15, NPC1, RTN4, CYP4A11, PKP4, RPS16, PLGLB1, DTNA, ESRRG, ASAP1, TIAM2, PIEZO1, TES, RAB8B, RPL36A, MYO6, TPST1, ZDHHC14, DPP10, CD63, CXCL8, FMNL2, STYK1, SLC4A4, ARHGAP22, SLC14A1, NXN, MYOM1, ELOVL7, CORO1C, LRRC49, ACSM3, ABLIM2, ITGAM, ERBB3, FRAS1, SPAG1, CHRNA4, MYL12A, RPS24, HHLA2, AKAP12, FGFR2, RBMS3, TNC, DSCAML1, UBASH3B, TOP1, PLXDC2, ECHDC2, PBX1, MAP1B, DRAM1, ADH6, MAP4, TGM2, TNFRSF21, SH3RF2, PRKG1, KLHL29, RAB32, UGCG, DEFB1, SLC5A1, LAMC2, TRPM8, DCLK1, LYPD6B, COBL, ADAMTS6, PLOD2, VCAN, JAG1, CLDN10, ATP10B, ACTB, PECR, CNTN4, PLCL2, ACSM5, SDK1, STK39, PCSK6, KLF6, STOX2, SPATA6, ITGB1, SULF2, HSP90AB1, MAML3, COL4A2, NTN1, MT-CYB, LIPH, ANKRD1, PLPPR1, ITIH2, H2AC6, RARRES2, HSD17B2, CTDSPL, CCSER1, C2orf72, NCKAP5, ACTG1, NUAK2, RAB11FIP1, RASGEF1B, ANK3, RPL8, SCP2, MUC3A, RPS13, FRMD6, SLC25A36, RPL14, SVIL, STK33, ABCA1, KCNK5, MICAL3, KCNJ15, ARHGAP8, SMURF2, UPP2, ITGBL1, RASSF9, NALF1, PDLIM5, FHIT, HSD17B11, ALPK2, BACE2, GCNT4, FNBP1L, SH3YL1, AFF3, PDE4D, PIGR, PFKP, RPL38, SLC9A7, PDE5A, GPC6, FGD6, CMTM7, TMPRSS3, HP, SOX6, A2M, IL1RAP, MOCOS, COX7C, KHDRBS2, PTH2R, MPDZ, RPL6, PPP2R2B, KIAA0408, DUSP16, USP31, COBLL1, GRAMD1A, RPS23, RPL36, RPL17, UGT2B15, KALRN, RPL37A, CBLB, PTHLH, SERPINE2, NEDD4, ERN2, APOC3, RPL34, PALM2AKAP2, LMCD1, PACS1, MYO3A, TAT, ORM1, MT-CO3, STEAP2, RGS9, RPL30, FSD1L, TF, RASSF8, OSBPL6, KHDRBS3, RALYL, MET, ZEB1, AOX1, SERINC5, TFPI, ITIH3, PRICKLE1, FMO5, A1CF, REPS2, CDO1, TCF7L1, PALLD, SLC38A4, WNK2, RPL41, ITGA5, ADAM9, SOD2, BCHE, RGS4, DDX5, UNC13D, SGCE, ANKRD29, SACS, PLEKHA5, SNCAIP, GABRB1, ANKRD33B, ONECUT1, RPS6, AKR1C3, INHBA, DENND4A, RPL7, TTN, RPLP2, ANPEP, PTPRM, LYPD6, NAALADL2, LMO4, SLC12A2, FAM3D, SPAG16, PPARD, VEPH1, SMCO2, MMP28, ADGRD1, FGG, ABTB2, SNTB1, ANO1, CPD, SLC22A25, GC, LIPC, APOB, POF1B, MLIP, DCDC2, SLC27A2, PTPRE, RIN3, RHBDF2, KCND3, CFHR1, LHFPL2, ZNF462, RPL11, DZIP1L, FOXO1, CLDN1, SLCO1B3, RPS27A, CALD1, SYT12, VIM, MIDEAS, DST, SLC7A1, ACE2, RFTN1, TRAF1, ACSS1, NEGR1, ADRA1A, ZIC1, MT-ND1, SLC28A3, TYMP, ITIH5, ADH1B, FMO3, TSPAN12, AKR1C8, EPB41L2, TFF2, MTSS1, TFF3, ALB, MTHFD1L, PDE3A, RERE, CACHD1, PRSS3, FAM107B, RPL26, CTBP2, CPB2, TRPV6, FLRT3, IFITM3, APOE, UPK1B, SERPINA3, BHMT, KRT18, FREM1, CREB5, BCAS1, RPL32, ZNF83, SMOC1, MYO1B, APCDD1, KCNJ16, AUTS2, NOSTRIN, SLCO3A1, ACTN4, TNFAIP8, TPM1, DOCK5, SIDT1, RAI14, PRKN, SV2B, SLC3A1, LGALS2, BIRC3, SPOCK1, CORO2B, NCEH1, ETV4, RPS28, EHBP1, PCSK5, ERBB4, TRPM3, RPS8, ITGAV, DOK6, GABRB3, SLC2A2, ACSM2A, CUX2, PRSS23, SOX4, BMAL2, GAMT, C6, PLA2G4C, MT-CO2, SULT2A1, PXDN, EPHB2, POU6F2, KCNT2, IRAK2, EXT1, FGFR3, RORA, BMERB1, BBOX1, FSTL3, CXCL1, AZIN1, ACOT12, RPL9, TNFRSF19, PDE8A, SPOCK3, TM4SF4, FN1, DSP, GHR, LGR4, SLC40A1, VSTM4, PEBP1, IGFBP1, CYP2C9, ADAMTSL3, C5orf46, ANXA4, UNC80, AGO2, RPL19, FILIP1L, DSCAM, CSTB, RELN, EHD4, RPS14, IL1RAPL2, CRY1, MBNL3, NPAS3, SH3D19, LRRN1, ETS1, LRRC7, KCNMA1, TGFBR1, DOCK8, ACACB, SLC35F3, KRT23, NRG3, HNF4G, HIVEP2, CLU, EREG, SERPINA1, FGL1, SPSB1, CCL28, SPATS2L, MSN, TTR, PICALM, ONECUT2, DUSP10, ARHGAP24, PIK3C2G, SLC7A2, C1S, MT-ND2, SCTR, HPN, APOC2, GNB1, FYB2, RPL7A, FGGY, SNX10, RPL18A, ARHGAP44, SCGN, NCK2, RALGAPA2, TUBB3, NALCN, SLC22A15, CLIC6, THSD4, ITIH4, OLFM2, KIRREL1, SACK1B, TACSTD2, TFR2, CASR, GALNT12, RNF213, AFM, MCAM, SLC38A1, TRMT9B, ZBTB16, CEP57, NHS, CYRIB, FAU, PRAG1, TPT1, FREM2, LIMS1, RHEX, HDAC9, MYO7B, ATF3, LDLRAD4, LYZ, ACTN1, GBP1, SPINK1, H2BC5, TNFAIP3, KIF26B, PLCH1, RPS19, PDGFRA, SHROOM3, ANKRD18B, RPL31, SLC25A27, DPYS, TNS1, SGK1, AKAP9, SPON2, MUC1, TRIO, RPL22, ADAM28, ATP13A4, FOSB, TMSB10, RARB, UNC13C, DENND5A, TJP1, NFKB2, RIDA, BKGD, NMT2, GRIN2A, FGD4, FNDC3B, CHST4, PDLIM7, RPS4X, SLC17A4, UGT2B7, HIBCH, INPP4B, KIAA1217, TNFAIP2, C3, KANSL1L, PDGFD, SMAD3, LRCH1, SGMS2, RPL24, SGMS1, HNMT, VTN, LAMA3, ACSM2B, PLCB1, MEF2A, ATP5F1E, PGCKA1, CFH, GRID1, ANKS1B, PDE7A, MT-ND3, ABCA6, PAPLN, THBS1, ADHFE1, ROBO1, UQCRB, CAPZB, MYO5B, BACH2, MCU, GAS2L3, SLC38A11, RRAS2, NRCAM, MAST4, RPL13A, SLCO1B1, NUDT4, MOGAT1, SCNN1A, ABI3BP, GAPDH, KLF12, RPL37, CDH6, KNG1, RPL15, RPS17, RPL21, FGB, NLN, PTMA, TMEM45A, EYA2, CYP2C8, NFKB1, RPL23A, DISP1, RERG, SPTBN1, MBNL1, ARHGAP26, ANKRD36C, MT-ND4, CEACAM6, RPLP0, TGFB2, AMBP, MLXIPL, RASEF, LACTB2, KRT7, FST, GPT2, SHTN1, PPP1R9A, SOX5, ZBTB7C, FLI1, USH1C, RPS3A, NCAM1, RTL1, FBXL7, TRIM55, CNN3, IL20RA, MLPH, MACC1, HGD, EPB41L1, TRAF3, MTCL3, COL4A1, MAP2K1, FAM110B, FGF13, NAV2, MYH9, SEMA6A, ABCB4, FYN, RAP1GAP2, CALN1, KYNU, PTGR1, CA3, MRTFA, RPS12, GABRP, NACA, PLSCR1, CDYL2, ARHGEF12, DCDC1, AGR2, MMD, PAK5, MELTF, PIEZO2, MAPK10, NNMT, KCTD8, COL5A2, TMEM178B, XKR9, C8B, ZFAND3, SHISA9, TSC22D2, PLGLB2, SMAD5, CECR2, IFNAR2, DACH1, B4GALNT3, DGKH, PIWIL4, SBNO2, GPR176, CES1, ANXA2, RANBP17, PARD3, SPEF2, C1R, ELK4, PLPP3, ETV1, SLC20A2, STK40, EHHADH, LMO7, ITPKC, SAMD4A, FMN1, NBEA, RUNX1, LRAT, B3GALT5, WDR72, AFAP1, ST18, MEIS2, TP53BP2, FLNB, ANXA3, CFHR2, IL6ST, PITPNC1, ICAM1, MTTP, ENTREP1, HNF1B, KCNQ5, AGBL4, GRHL2, RBP4, CFTR, SMPD3, OXR1, TNFRSF12A, DPYD, EPB41L4A, IL34, PDZK1, PFN1, STK38L, RASGRF2, GDA, MAMLD1, ZBTB46, APOC1, RAB3IP, KLHL5, FNBP1, C10orf90, CBR4, ZFHX4, ITGB8, PLLP, ULK4, CCL2, PLPP4, F12, TAPBP, LACTB, FGA, SCD5, WEE1, RPL10, CD9, AFDN, ABCG5, PDLIM1, ASRGL1, RPS11, APOA2, SH2B3, ENOX1, ASGR1, TXNIP, RPS20, RPS10, FXYD2, SPNS2, QKI, RPS25, RND3, VPS13D, ADGRF1, SMIM31, RPL13, RNF19A

Column: mmc7.xlsx-senLSEC_DEG_in_mCRC_Normal_live-gene
Genes (308): CDK11A, KIF13B, RAP1B, TMTC4, PFKFB3, YES1, PTPRK, AKAP17A, CD36, ABLIM1, SBNO2, ANKRD17, FOXN3, SH3RF3, KLHL4, DHRS3, PDE4B, TFPI, YBX3, RGS7BP, NEDD9, RHOBTB1, JMJD1C, PHF20, SLC26A5, KLF2, ADAMTS9, PRKCB, CMTM8, TACC1, NAMPT, ZSWIM6, PRKCE, ATP1B3, RAPGEF5, COL4A1, CALCRL, TRA2B, KIAA0232, ELL2, TNFRSF10B, AFF4, ETF1, SNRK, EMCN, MS4A4E, MCC, TEAD4, SFMBT2, AHR, PTPRT, NFKB1, EGFL7, SLC16A10, BAZ1A, FLRT2, ST3GAL6, ZC3H6, INPP1, FMNL3, ZNF710, CRK, CDK17, SEMA3F, DDX21, SLC23A2, ZFAND3, FLT1, FARP2, GNA12, MT-ND2, PDE8A, GNAI3, ABCG1, PIK3R3, PLXDC2, PLXNA2, WARS1, PPP4R4, CNOT6L, TSPAN9, PTPN12, FGF12, MAF, PLAUR, CREM, MYO10, RELB, MT-ND1, SIK2, HPCAL1, PDK4, NKAIN2, ZNF160, ACTA2, IRAG2, ANKRD55, PKHD1L1, FAM117B, TBC1D4, CEMIP2, SEMA6A, INTS6, HMGN3, PHC2, TCF4, SMAD6, SLC40A1, BIRC3, GALNT1, PER1, ITPKB, STX12, SESN3, ACSM1, KIAA1217, IGFBP7, LITAF, PACS1, PALD1, KANK3, DUSP1, TGFBR2, RUNX1T1, DIXDC1, MS4A6A, PICALM, PGK1, TANC1, SELENOP, LATS2, PLEKHG1, CCNL1, PTCHD4, HIVEP2, ST3GAL4, DAAM1, JUNB, GNB1, ADAMTS4, ACSM3, ESYT2, FOSL2, STAB1, FAM110B, NID1, DOCK6, MT-ATP6, MSN, MT-CO3, ARHGEF6, MECOM, SMCHD1, NACC2, KDR, SLCO4A1, ZBTB16, SH3PXD2A, WIPI1, SLC8A1, TNFRSF10D, WWTR1, MT-CO2, NPY1R, TBC1D9, ABCA9, SLC20A1, IPPK, B4GALT1, GP6, ASCC3, NR3C2, APP, TGFBR3, KLF4, IRAK3, ZBTB46, CRHBP, ICAM1, ATOSA, ABLIM3, NXPE3, PRAG1, ECE1, ENPP2, INSR, AKAP12, MRTFA, ANGPT2, THSD7A, MCAM, EDA2R, KCNE3, PDCD4, FCHO1, MYH9, KCNH7, RAI14, SLC2A3, SRGN, ACER3, EVA1C, FGF23, SH3D19, RNF144B, DUSP5, CNTNAP3, RASIP1, RASSF2, DLL1, DAB2, VCL, MEIS1, SQSTM1, STAT3, TPM4, ST6GAL1, DDB2, RELL1, SNED1, ATP11A, GRK5, DNAJC5, FOXP1, COL4A2, TM4SF18, LIMK2, MYRIP, ARHGAP23, MDM2, NCOR2, CA13, BACE2, FOXP2, CNTNAP3B, FILIP1, P2RY8, CD4, CALU, SH2B3, BHLHE40, LIFR, ST6GALNAC3, NCOA7, MRO, ST8SIA6, FGFR1, NUAK1, PEAK1, SCYL2, GAB1, LRRTM4, KDM7A, IL18R1, PDLIM3, ERO1A, MCL1, LRP6, IVNS1ABP, RBMS3, TRIB1, PITPNB, RRBP1, UPP1, ACTR3, FERMT2, NTN4, ME2, IQCJ-SCHIP1, HYAL2, ADAMTS1, DNASE1L3, BMPER, SMURF2, UBR1, IL6ST, PDE7B, ARL15, CCNH, MAP2K6, NRP1, CAPZB, CD200R1, PTPRG, FUS, B4GALT5, PDLIM1, ARHGAP26, SORBS1, FARP1, NRG3, ARPC2, RFTN2, ZMAT3, FAXDC2, HES1, MT-ND3, CHSY1, VASP, MT-CYB, VPS37A, CDK11B, NECTIN2, RBM3, FOXO3, PALM, KLF7, SAMD4A

Column: mmc7.xlsx-PS_Heps_mCRC_vs_Normal_liver-gene
Genes (304): DTNA, ANXA2, APCS, IQSEC1, AFF3, TLCD4, SC5D, SLC38A4, STAT1, SLC22A9, CPB2, ARG1, MYO9A, DPYD, MEF2A, DUSP1, ADH4, MTTP, JUN, FBP1, DENND4A, SNTG1, KIAA0040, INSIG1, GDA, SDS, IGF1, RCAN1, SEMA6D, TNPO1, TM4SF4, GSE1, ZNF385B, PTPRM, WWOX, HPR, SAMD5, PEPD, ASH1L, HSPA1B, CALD1, LPIN2, ABCG8, AKAP13, APOC3, CAPN12, ERRFI1, LBP, INTS6, BIRC3, DOCK10, APOB, ORM2, TMEM131L, CGNL1, PPP1R15B, BCAS3, CROT, TAT, SLC23A2, ARAP2, COL27A1, TSPAN9, MGLL, SULT2A1, ADCY1, HYDIN, PHLDB2, SLC22A3, TNRC6A, SLF1, TPCN1, USP54, PGM2, ASS1, MAGI2, UGP2, ADAMTSL1, ST6GAL1, FOSL2, C8B, NRP1, ERBIN, GREM2, UGT2B17, PBLD, ENPP1, SCLY, AOX1, TNFRSF10B, NRCAM, LRRTM4, FOS, SPATA13, LRIG1, MT1E, REPS1, FAM110B, SCG5, MT1X, APBA1, REL, CYP2A7, SLC7A2, SCML1, FGF14, PLPP3, GYS2, MAP7, ZBTB16, ADGRL2, SLC22A23, PDK4, SLC25A18, TENM2, CYP2A6, IGFBP2, ACSS3, SIK2, GC, TIAM1, KMO, CFHR3, ADH6, MME, WEE1, APOC1, MLIP, TUT7, INTS10, MAP2K1, LRRC28, ACACB, NAV2, PTPRG, MGST1, INHBA, NRIP1, MCL1, HSPA1A, PER2, SCN9A, LPA, GCNT2, FGA, PKHD1, ACO1, GCH1, SEC24B, ECHDC2, CYP2E1, ARHGEF10L, KANSL1, ID2, EPAS1, PLG, FKBP5, ZFHX3, ORM1, EEF2K, NOP58, SYBU, RAP1B, HSD17B4, GAREM1, APOA2, SLC39A14, KIAA1217, TXNIP, GHR, AGL, CTNNA3, RTTN, ARHGAP26, GADD45G, SREBF2, PZP, RPH3AL, AGAP1, ITGAV, SLC39A11, KLF6, ACTG1, PPARGC1A, MAP3K13, AGTR1, SNED1, LONP2, B4GALT1, TPM1, DISP1, RBP4, FBXO21, ALDH1A1, CNKSR3, FAM171A1, PDE4D, HIPK2, ECPAS, RASSF5, PPP2R2A, DYRK1A, SIK3, KMT2C, CLDN1, TBC1D8, MAN1A1, BKGD, SELENOP, TENT2, MBNL1, RORA, HIVEP2, KCND3, VMP1, CFHR1, CX3CL1, TMEM63B, GCLC, BCL6, KLHL5, ABCB11, GK, NAALADL2, YPEL2, RCL1, SON, GPT2, HS3ST3B1, BMERB1, ABHD5, INSR, CCT4, C4BPA, CYP2B6, CYP3A4, WWC1, TRPM3, GLDC, ACADSB, DNAH6, CCSER2, C1orf21, IGFBP1, ERGIC1, LEAP2, DLG2, SHANK2, PSME4, SRD5A1, EVA1A, ALDH1L1, GFRA1, RANBP3L, TPRG1, MDFIC, ATXN10, HGD, SLC2A9, CA2, CEBPD, GPCPD1, MT2A, PRH1, DDAH1, CDC14B, PSAT1, APOC2, DOCK7, SORBS2, PDE11A, SERPINE1, TCIM, RND3, ZFAND5, CXCL2, SLC4A4, LDLRAD4, AQP9, DIO1, ADGRA3, ELL2, MBD5, UGT2B15, BHMT2, PDE7B, FMO4, FGB, PTGR1, OAT, PLD1, ACSM2B, SLC41A2, PRKAG2, ADRA1B, PBX1, SH3RF2, LAP3, RHOB, IRF1, LRMDA, MACROD2, NR1H4, CPS1

Column: mmc8.pdf-11-TFF1
Genes (8): KRT19, SLC2A1, PECAM1, KRT14, GATA3, MGP, COX6C, HNF1A
